Paper: PMC11204134
Source: Rummagene, which extracts columns of genes from supplementary tables. Genes are given as human symbols even where the study used another organism, and not in the table's order.

Column: ijms-25-06740.nxml-Table_2-Gene
Genes (9): SNAI2, SNAI1, ABCC1, ABCG2, TWIST1, NANOG, POU5F1, GAPDH, ABCB1
